Gene lists read by software from the paper's tables and supplementary files (Rummagene). Names were converted to human gene symbols, whatever the organism studied; row order is not kept.

Genes (8): BCAM, CEMIP2, CLIC5, DKK3, PDE4D, RFNG, SIRPG, SVEP1
Column: 13098_2025_Article_1701.nxml-Table_1-Mediate_proteins

Paper: PMC12032741
